Paper: PMC12416653
Source: Rummagene, which extracts columns of genes from supplementary tables. Genes are given as human symbols even where the study used another organism, and not in the table's order.

Column: pone.0331783.s001.docx-2-Surface_marker
Genes (28): CR1, TLR2, CD14, FUT4, CX3CR1, TLR8, CD38, TLR3, FCGR1A, CD69, CD33, TLR9, CXCR3, MME, CCR7, CCR2, ITGB2, CEACAM8, CXCR1, CCR5, SELL, TLR4, PECAM1, PTPRC, TLR6, CXCR4, CD55, TLR1

Column: pone.0331783.s001.docx-2-Alternat_name
Genes (22): TLR7, CCR5, CXCR1, SELL, TLR1, CRIPTO, CXCR4, TLR8, CCR2, PTPRC, CEACAM8, TLR9, TLR6, CD69, CXCR3, TLR3, TLR4, CD33, CXCR2, PECAM1, TLR2, CCR7
